Paper: PMC11281172
Gene lists read by software from the paper's tables and supplementary files (Rummagene). Names were converted to human gene symbols, whatever the organism studied; row order is not kept.

Column: sensors-24-04547.nxml-Table_4-WAMACS
Genes (8): C2, C3, C6, C9, C4A, C7, C5, C12orf57
